Paper: PMC9712848
Source: Rummagene, which extracts columns of genes from supplementary tables. Genes are given as human symbols even where the study used another organism, and not in the table's order.

Column: ERJ-02725-2021.Table_S6.xlsx-loglog_DEGs_explants-gene_name
Genes (806): AAK1, ABCC1, ABCG2, ABHD5, ACAP1, ACAT2, ACOT7, ACP2, ACSL5, ACTG1, ADA, ADAR, ADSL, AGPAT2, AGRN, AHCYL1, AIFM2, AKNA, ALDH9A1, ALOX5AP, ANKFY1, ANKRD10, ANKRD28, ANKRD37, ANP32B, ANP32E, AP3M2, APC, APEX1, API5, APOBEC3A, APOL1, APOL3, APOL6, ARAP2, AREG, ARHGAP15, ARHGAP30, ARHGDIB, ARHGEF1, ARHGEF11, ARID3B, ARID5B, ARL4C, ARL5A, ARRDC1, ASCC3, ATF3, ATOSB, ATP11A, ATP2B4, ATP2C1, ATP5MC1, ATP5PO, AVL9, AXL, B4GALT5, BATF, BATF2, BAZ1A, BAZ2A, BBLN, BBS2, BCL6, BFAR, BHLHE40, BHLHE41, BIRC3, BRMS1, BTG1, C12orf75, C19orf53, C1QC, C1orf162, C1orf56, C6orf62, C9orf78, CA12, CAND1, CAPN2, CASP8AP2, CAT, CCDC59, CCDC69, CCL2, CCL20, CCL3, CCL3L3, CCL4, CCL4L2, CCL5, CCND2, CD247, CD274, CD2BP2, CD300A, CD47, CD48, CD52, CD68, CD69, CD7, CD82, CD9, CD93, CDA, CDC14A, CDCA7L, CDK18, CDKN2C, CDS1, CEBPA, CEBPB, CEBPD, CEP164, CEP85L, CFDP1, CFLAR, CGGBP1, CH25H, CHM, CILK1, CITED2, CKAP4, CLCN3, CLEC2B, CLEC2D, CMKLR1, CMPK2, CMTM6, CNIH1, COG4, COPA, COPB1, COPS3, COPS4, COPS7A, COTL1, COX14, COX5B, COXFA4, COXFA4L3, CPD, CPM, CPNE1, CREB1, CREM, CSF2RB, CSF3, CSNK2B, CSRNP1, CST7, CSTA, CTNNB1, CTNS, CTSB, CUL3, CXCL1, CXCL10, CXCL11, CXCL2, CXCL3, CXCL5, CXCL8, CXCR4, CXXC5, CXorf38, CYFIP1, CYTIP, DAXX, DCAF4L1, DCAF7, DCTN1, DDIT3, DDIT4, DDX17, DDX23, DDX60, DEDD2, DGKH, DHX58, DMXL2, DNAAF1, DNAJB1, DNAJB6, DNAJB9, DNAJC13, DNAJC6, DOCK4, DOCK8, DRAM1, DTX2, DTX3L, DUSP1, DUSP2, DUSP4, DYNC1H1, DYNLT1, EDN1, EEA1, EEF1AKMT3, EEF1B2, EFR3A, EGLN3, EGR2, EIF2AK2, EIF3G, EIF3K, EIF4H, ELF3, EML4, EMP1, ENPP4, ENTPD4, ENY2, EPSTI1, EREG, ERV3-1, ESYT1, ETS1, ETV6, EVA1B, EVI2B, EVL, F8A1, FABP4, FABP5, FAM124A, FAM204A, FAM3A, FBP1, FBXO21, FBXO33, FBXW11, FBXW5, FDFT1, FGD3, FGL2, FKBP11, FLOT2, FLYWCH2, FMC1, FMNL2, FNBP1, FNIP2, FOS, FOXN2, FPR3, G0S2, GADD45B, GAPVD1, GARIN1A, GART, GAS2L3, GBP1, GBP2, GBP4, GCH1, GCHFR, GCLM, GDF15, GDI2, GIMAP4, GK5, GLIPR2, GLUL, GM2A, GNA13, GNB4, GNG2, GNLY, GNPTAB, GNPTG, GNS, GOLGA2, GOLGA3, GOLGB1, GORASP1, GPBP1, GPD1, GPR183, GPR65, GPX1, GSAP, GSTK1, GTF2E2, GZMA, GZMB, H1-10, H1-2, H2AC25, H2AZ1, HDAC6, HDHD5, HELB, HELZ2, HERC5, HERC6, HERPUD1, HES4, HIGD2A, HILPDA, HINT1, HIP1, HLA-DMA, HLA-DMB, HLA-DRA, HMGB2, HMGN1, HMGN2, HMGXB3, HNRNPH1, HNRNPUL1, HOPX, HPGD, HS3ST3B1, HSD17B11, HSF2, HSH2D, HSPA1A, HSPA1B, HSPA6, HSPA8, HSPB1, HUWE1, HYAL2, IARS2, ICAM1, ICAM2, ID2, IDI1, IER3, IER5, IER5L, IFI16, IFI35, IFI44, IFI44L, IFI6, IFIH1, IFIT1, IFIT2, IFIT3, IFIT5, IFITM2, IFITM3, IKBKE, IKZF4, IL15, IL15RA, IL1A, IL32, IL4I1, IL6, INSIG1, IRF1, IRF2, IRF7, IRF9, ISG15, ISG20, ITGAV, ITGB3, ITGB7, ITGB8, ITPR2, JAK1, JUNB, JUND, KAT8, KHSRP, KLF2, KLF4, KLRB1, KMT2C, KPNB1, KRT10, LAMB1, LAMTOR4, LAP3, LBR, LCOR, LCP2, LENG8, LEPROT, LGALS2, LHFPL2, LILRB1, LILRB2, LMNA, LRP10, LRP12, LRRC25, LRRC47, LRRK1, LSM3, LSP1, LST1, LTA4H, LUC7L3, LYZ, MACF1, MALT1, MAML1, MAN2A2, MANF, MAPKAPK2, MARCHF1, MARCHF9, MARCKS, MARCKSL1, MCEMP1, MCL1, MCM3AP, MCOLN2, MECR, MED24, MED25, MFN1, MFSD11, MGLL, MICB, MLX, MME, MMP14, MNT, MPC1, MPZL3, MS4A14, MSMO1, MT-ND1, MT-ND6, MT1E, MT1G, MT1H, MT1X, MT2A, MTF1, MTX2, MVD, MX1, MX2, MYCBP2, MYO1G, N4BP1, NABP1, NACC1, NAGLU, NAPRT, NASP, NBN, NCOA7, NDUFB1, NDUFC2, NDUFS4, NDUFS5, NEK6, NELFB, NEXN, NFATC1, NFE2L3, NFIC, NFKB1, NFKBIA, NIBAN1, NIPA1, NKG7, NLRP3, NOD1, NR4A1, NR4A2, NR4A3, NT5C3A, NUCB1, NUP58, OAS1, OAS2, OAS3, OAZ2, ODC1, OSBPL11, OSER1, P2RX7, PALM2AKAP2, PAPSS2, PAQR5, PARP10, PARP14, PARP9, PATL1, PDCL3, PDE4B, PDGFC, PDLIM1, PDS5B, PEX14, PFKL, PGK1, PGP, PGS1, PHC2, PHF10, PHKB, PHLDA3, PIK3AP1, PIP5K1C, PLA2G4A, PLA2G4C, PLA2G7, PLAGL2, PLD1, PLEKHA1, PLEKHO1, PLK3, PLOD2, PLPP3, PLSCR1, PLXNC1, PLXND1, PMEPA1, PML, PMM2, PNPT1, PNRC1, POLE4, POLR2C, POLR2E, POLR3K, PPA1, PPARG, PPIG, PPM1A, PPM1K, PPM1M, PPP1R18, PPP2R1A, PPP2R3C, PQBP1, PRDM1, PRELID1, PREX1, PRKCB, PSMB8, PSTPIP2, PTCD3, PTGS2, PTPA, PTPRE, PTTG1, PTX3, PUM1, PVR, PYCARD, RAB11FIP2, RAB12, RAB14, RAB4A, RABGAP1L, RABL6, RASD1, RASGRP1, RASSF1, RBBP6, RBCK1, RCAN1, REL, REX1BD, RGCC, RGL1, RGS1, RGS10, RGS2, RHOB, RHOG, RHOH, RICTOR, RIF1, RIGI, RNASET2, RNF126, RNF144B, RNF145, RNF166, RNF19B, RNF213, RNF24, RO60, RORA, RPL10A, RPL13A, RPL22, RPL22L1, RPL23A, RPL26, RPL27A, RPL31, RPL32, RPL5, RPL8, RPP30, RPS10, RPS15A, RPS23, RPS29, RPS3A, RPS5, RPS6KC1, RPSA, RRAD, RSAD2, RSL24D1, RTF1, RUBCN, RUFY3, S100A13, S100A4, S100P, SACM1L, SAMD9, SAMD9L, SAMHD1, SAMSN1, SAP18, SARNP, SBNO1, SC5D, SCARB2, SCN1B, SDF2, SDF4, SDHB, SDS, SEC11C, SELENOK, SERP1, SERPINB1, SERPINB9, SESN3, SF3B5, SFPQ, SFTPA2, SFTPB, SFTPC, SFXN3, SGTA, SH3BGRL, SHB, SIDT2, SIGIRR, SIGLEC1, SIGLEC14, SIRAL2, SLAMF1, SLAMF7, SLC11A1, SLC25A5, SLC2A6, SLC35A3, SLC35B1, SLC35D1, SLC39A8, SLC44A1, SLC5A3, SLC7A11, SLC7A5, SLFN5, SMAP2, SMARCA5, SMC1A, SMC5, SMCHD1, SMDT1, SMG5, SMIM13, SOD2, SPAG7, SPAG9, SPATA13, SPCS3, SPHK1, SPHK2, SPI1, SPPL2A, SPRED1, SPSB3, SRGAP2B, SRP14, SRP54, SSH1, STARD3NL, STAT1, STAT2, STIMATE, STK4, STMN1, STRN3, SUMO2, SUZ12, SVIL, SWAP70, SYF2, SYTL3, TAB2, TAP1, TBC1D31, TBC1D9, TBC1D9B, TBCB, TCF4, TCF7, TDRD3, TENT5C, TFDP2, TFRC, TGIF2, TGOLN2, TIMP1, TKT, TLNRD1, TM9SF2, TMCC1, TMEM123, TMEM158, TMEM176A, TMEM176B, TMEM53, TMEM71, TMEM91, TMX1, TNFAIP3, TNFAIP6, TNFAIP8, TNFSF10, TNFSF13B, TNIK, TNIP1, TNIP2, TNIP3, TNKS2, TNNI2, TNRC6B, TOR1B, TRAF1, TREM1, TRIOBP, TRIP12, TSC22D3, TSPAN4, TUBGCP3, TXNIP, TYK2, TYMP, TYROBP, UBA3, UBAC1, UBAC2, UBC, UBE2B, UBE2N, UBE3A, UBR4, UQCRB, USP22, USP32, USP33, USP34, USP53, UTP25, UXS1, UXT, VAC14, VAMP5, VAV3, VDR, VPS13A, VPS16, VPS37B, WARS1, WDR33, WSB2, WWC2, WWTR1, XCL2, XPO6, YBEY, YEATS2, ZBP1, ZBTB1, ZC3H8, ZC3HAV1, ZDHHC4, ZFAND2A, ZFP36, ZFP36L1, ZFR, ZFYVE16, ZKSCAN1, ZMIZ2, ZNF106, ZNF148, ZNF26, ZNF331, ZNF431, ZNF562, ZNF593, ZSWIM4

Column: ERJ-02725-2021.Table_S7.xlsx-pseudobulk_DEGs_ex-vivo_AM_mock-gene_name
Genes (860): A2M, ABAT, ABCC3, ABCD1, ABCG2, ABHD10, ABHD2, ABTB2, ACE, ACHE, ACO1, ACOD1, ACOT13, ACP5, ACSL5, ACTN4, ADAM15, ADAM32, ADAM9, ADAMTS4, ADAMTSL4, ADCK5, ADGRE2, ADGRE3, ADGRG1, ADIRF, ADISSP, ADK, ADM, ADORA2B, AHCYL1, AIF1, AK8, AKAP1, AKR1C1, AKT3, ALDH16A1, ALDH1A1, ALDH2, ALDH3A2, ALDH3B1, ALG14, ALOX5, AMIGO2, ANGEL1, ANGPTL4, ANKRD33B, ANO10, ANXA11, APOBR, AQP3, ARF4, ARHGAP18, ARHGAP26, ARID3B, ARL5B, ARMC9, ARPIN, ATP10B, ATP1A1, ATP5MC1, ATP6V0A1, ATRN, ATXN7L1, AURKA, AVPI1, B3GNT7, BAIAP2, BAIAP2L1, BASP1, BAZ1A, BBC3, BBS5, BCL2A1, BCL2L14, BICD2, BIK, BIRC2, BMAL2, BTG1, C11orf96, C1orf162, C1orf21, C2CD2, C2CD2L, C2CD4B, C3, C5AR1, C5orf15, C8orf48, CACNB3, CALHM6, CAMK1, CARD9, CARMIL1, CARS2, CASP1, CASP4, CASP7, CAT, CBX6, CCDC102B, CCDC106, CCDC112, CCDC148, CCDC50, CCDC82, CCDC88A, CCL1, CCL13, CCL20, CCL24, CCL5, CCND1, CCR1, CCR7, CCSER2, CD109, CD24, CD274, CD300LB, CD300LF, CD302, CD36, CD59, CD70, CD83, CD84, CD9, CDA, CDC42BPB, CDC42EP1, CDKN2B, CEACAM19, CEBPA, CENPW, CEP135, CETN3, CFAP161, CHDH, CHIC2, CHST3, CHST7, CIITA, CKB, CLCF1, CLCN4, CLCN5, CLDN23, CLEC12A, CLEC2D, CLEC4A, CLEC7A, CLIC2, CLIC4, CLTC, CLUH, CMKLR1, CMPK2, CNIH3, CNKSR3, COBLL1, COL6A1, COL8A2, COLGALT1, COQ10B, CORO2A, CPQ, CREG1, CRTAM, CSF1, CSF1R, CSF3, CTNNAL1, CTNS, CTSA, CTSB, CTSD, CXCL2, CXXC5, CYB5R2, CYBB, CYFIP1, CYGB, CYP27A1, CYP7B1, CYTH4, CZIB, DAB2, DAGLA, DBP, DCP2, DCSTAMP, DCUN1D3, DDB1, DDX39A, DDX3Y, DENND5A, DHCR24, DHX40, DHX58, DLL4, DMXL1, DNAJB6, DNAJB9, DNMT3A, DOCK3, DOK2, DOP1B, DPYS, DSE, DUSP1, DUSP23, DUSP5, DUSP7, DYNLT5, DYRK2, DYRK3, DZIP1L, E2F7, EBI3, EBLN2, EEA1, EEF2K, EGR2, EHD1, EHF, EIF2B3, ELL, ELL2, EMC1, EML4, ENC1, ENOSF1, EPB41L1, EPHA2, EPRS1, ERC2, ERO1B, ESYT1, ETS1, ETV3, ETV3L, EVI5, EXOSC5, F12, F8A1, F8A3, FABP3, FAHD1, FAIM, FAM117A, FAM120A, FAM20C, FAM234A, FAM76A, FAS, FBP1, FBXO30, FCER2, FCGR2A, FCGR2B, FCRLA, FERMT2, FERRY3, FGD2, FGD4, FGD5, FGD6, FGFRL1, FGL2, FHIT, FILIP1L, FLVCR2, FMC1, FN1, FNBP1, FNDC3B, FNDC4, FOSL1, FPGT, FPR1, FPR3, FRY, FSD1L, FSTL3, FUCA1, FUOM, FZD4, G6PD, GAA, GADD45A, GANC, GBP3, GBP4, GCH1, GCKR, GCLM, GCNT4, GDF15, GDPD5, GEMIN6, GFOD1, GGTA1, GIT2, GLDN, GLIPR2, GLMP, GLTPD2, GNAQ, GNPNAT1, GPAT3, GPCPD1, GPNMB, GPR132, GPR137B, GPRC5A, GPRIN3, GRAMD2B, GRN, GSN, GSTM3, GSTO2, GTF2H2, GUSB, GZF1, HACD1, HBQ1, HEATR3, HEMK1, HERC5, HERC6, HEXB, HEY1, HHEX, HIVEP2, HK3, HLA-DMA, HLA-DMB, HLA-DOB, HMG20B, HPS5, HSD3B7, HSPBAP1, HSPBP1, HTR7, HTT, HVCN1, HYCC1, HYI, ICA1, IDO1, IDO2, IER3, IFI44L, IFIT2, IFIT3, IFITM1, IGFN1, IGSF6, IL15, IL15RA, IL17F, IL17RA, IL1R1, IL22RA1, IL27, IL2RA, IL36RN, IMMP1L, INAFM2, INSIG2, INSR, INTS1, IPCEF1, IPO13, IPO5, IPO8, IRAK2, IRF1, ISG15, ISG20, ITGA6, ITGAM, ITGAX, ITGB2, ITGB5, ITPR3, JCAD, JMJD6, KAT8, KCNAB2, KCNE5, KCNK13, KCNMA1, KCNQ1, KCNQ3, KIAA0930, KIAA2013, KIF14, KL, KLF4, KRTAP2-3, LAD1, LAMB3, LAPTM5, LARP6, LDHC, LDLRAP1, LILRA6, LILRB3, LIMA1, LIMK1, LIMK2, LIN54, LIPA, LIPN, LMNA, LPAR6, LPCAT2, LPL, LRFN4, LRP1, LRRC23, LRRC8C, LRRFIP1, LRRK2, LST1, LTA4H, LY86, LYRM1, LYSMD3, MACROH2A1, MAL2, MAML2, MAN1A1, MAN2A2, MAP1LC3A, MAP3K8, MAP4K4, MAPKAPK2, MAPKBP1, MARCKS, MATK, MB21D2, MBOAT1, MCEMP1, MCOLN1, MCOLN3, ME2, MFSD12, MGAT4A, MGST3, MICAL1, MIF, MILR1, MIS12, MITF, MKNK1, MMP1, MMP10, MMP3, MMP7, MMP9, MPEG1, MPHOSPH6, MRC1, MRE11, MRGPRX3, MRPS5, MRTO4, MT-CO2, MT-CYB, MT-ND4, MT-ND5, MT-ND6, MT1B, MT1M, MT2A, MTDH, MTHFD1, MTMR11, MXD1, MYH11, MYL9, MYO10, MYO1G, MYO5A, MYOF, NAA30, NAGA, NAGPA, NAP1L1, NAPSA, NARS1, NBN, NBPF14, NBPF9, NCEH1, NCKAP1L, NCLN, NCOA1, NCR3LG1, NDRG2, NDUFAF4, NEK6, NEU4, NEURL3, NFAM1, NFIA, NFKB2, NFKBIA, NFKBIZ, NHLRC3, NHSL1, NIPA1, NKX3-1, NLRC4, NLRP3, NME1, NMI, NOCT, NOD2, NOTCH2NLA, NPRL3, NR3C1, NR4A2, NR4A3, NRP1, NRROS, NUB1, NUDT12, NUPR1, NXN, OSER1, OSGIN2, PACSIN2, PAF1, PALLD, PANX1, PBRM1, PCGF5, PCID2, PCK2, PCOLCE2, PCSK5, PCYOX1, PDE4B, PDGFC, PDSS2, PDZD8, PECAM1, PELI1, PET117, PGAP2, PGM2, PGM3, PHAF1, PHLDA3, PHYH, PI3, PIGV, PIK3CG, PIM2, PIP5K1C, PLAC8, PLAU, PLBD1, PLCB2, PLD3, PLEC, PLEKHA4, PLEKHJ1, PLOD1, PLOD3, PLXDC2, PLXNB2, PLXND1, PMAIP1, PNPLA6, PNPLA8, PNRC1, PNRC2, POP1, PPARG, PPARGC1B, PPIAL4G, PPM1K, PPP1R15B, PPP3CA, PPP3CC, PPP4R2, PRAG1, PRAM1, PRCP, PRKACA, PRPF19, PRRG4, PRSS23, PSME4, PTCRA, PTDSS1, PTGER3, PTPN6, PTPRE, PTPRO, PVR, PYGB, PYGL, QDPR, QPCT, RAB11FIP1, RAB11FIP5, RAB12, RAB21, RAB7B, RAB8B, RABEPK, RAP2C, RARG, RASA4, RASL10A, RASL11A, RASSF8, RBM43, RBP1, RCSD1, RELA, RFFL, RFT1, RFX8, RHEBL1, RHOBTB2, RHOC, RHOD, RHOH, RHOU, RMDN3, RNASE6, RND3, RNF130, RNF19B, RNF24, RP2, RPL4, RREB1, RSAD2, RUNX2, RXRA, S100A14, S100A2, S100A4, S100A8, S1PR2, SAAL1, SAMD4A, SARS2, SASH1, SAT1, SCIMP, SCN1B, SCN8A, SCPEP1, SCYGR4, SDC2, SELENON, SEMA6B, SEPTIN10, SEPTIN11, SERINC2, SERPINB10, SERPINB2, SERPINB7, SERPINB8, SERPIND1, SERPINE2, SFN, SFR1, SGIP1, SGK1, SGPP2, SH2D3A, SH3RF1, SH3TC1, SHPK, SHTN1, SIAH2, SIGLEC14, SIK3, SIRPB1, SLAMF8, SLC11A1, SLC12A6, SLC12A9, SLC15A3, SLC16A1, SLC16A3, SLC16A6, SLC17A5, SLC17A9, SLC1A2, SLC1A5, SLC20A1, SLC22A1, SLC22A14, SLC27A3, SLC28A3, SLC29A3, SLC30A7, SLC33A2, SLC34A2, SLC37A2, SLC39A14, SLC66A1, SLC7A11, SLC7A5, SLC7A7, SLC7A8, SLC9A1, SLC9B2, SLCO2B1, SLITRK4, SMIM3, SNAI3, SNX30, SORBS1, SORT1, SP100, SPATA20, SPDYE16, SPINT1, SPN, SPOCD1, SPRED1, SPTAN1, SRD5A3, SRGAP1, SRGN, SRPX2, SSPN, SSTR2, ST14, ST3GAL5, ST8SIA4, STAB1, STAC, STARD13, STX11, SUFU, SUN2, SURF6, SYNJ2, SYNJ2BP, SYNM, SYTL4, TAB2, TAB3, TAGAP, TBC1D2, TCAF2, TCEAL1, TDP2, TDRD7, TEC, TEN1, TEX2, TEX30, TFCP2L1, TFRC, TGFBI, TGM2, THAP12, THAP2, THBD, THOC1, THOP1, TIAM1, TIAM2, TICAM1, TIFA, TIMP2, TIPARP, TIPRL, TK2, TLNRD1, TM4SF1, TM6SF1, TM9SF2, TMED2, TMEM106A, TMEM163, TMEM171, TMEM176B, TMEM26, TMEM263, TMEM273, TMEM37, TMEM45B, TMEM63B, TMEM92, TMOD1, TMT1B, TNF, TNFAIP2, TNFAIP3, TNFAIP6, TNFSF14, TNFSF9, TNNI2, TNRC18, TNS3, TOMM40, TP53I11, TP53INP2, TPBG, TPRG1, TPT1, TRAF4, TRAK1, TRANK1, TRAP1, TRAPPC2L, TREM1, TRIP10, TRUB1, TSLP, TTC7A, TTYH3, TVP23B, TVP23C, UBASH3B, UBE2H, UFM1, UGGT1, UPB1, UQCRQ, UTP20, VARS1, VASH1, VCAN, VDR, VHL, VWA5A, WASHC5, WFS1, WNT5A, WTAP, XBP1, ZC3H11A, ZC3HAV1, ZDHHC9, ZFP36, ZFP36L2, ZNF117, ZNF24, ZNF316, ZNF385A, ZNF736, ZP3, ZYG11B

Column: ERJ-02725-2021.Table_S4.xlsx-MERS-CoV_DEGs-symbol
Genes (358): ACAT2, ADA2, ADAR, ADIRF, ADK, AGRN, AKIRIN1, ALDH3A2, AMD1, ANGPTL1, ANKFY1, ANOS1, ANXA2, ANXA3, AP5B1, APOBEC3F, APOBEC3G, APOL1, APOL6, ARL6IP6, ARPIN, ATP10A, ATP1B1, B3GNT2, B3GNT5, BAG3, BATF2, BCAT2, BCL2L13, BLZF1, BRCA2, BST2, BZW2, C21orf91, C4orf33, C6orf62, CAPNS1, CASP1, CASP7, CBLL1, CCL13, CCL7, CCL8, CCR5, CD14, CD151, CD164, CD38, CDK10, CEACAM1, CGAS, CHMP5, CHST12, CIMAP1B, CLEC5A, CLIC5, CMPK2, CMTR1, CNP, COL8A1, COX6A1, COX6C, CPEB3, CRYBG1, CTNNBL1, CTSL, CUL3, CXCL10, CXCL11, DAPP1, DDX60, DDX60L, DHCR24, DHX58, DNAJA4, DTX3L, EBP, EIF2AK2, ELF1, EPCAM, EPSTI1, ETV7, FADS1, FAM174B, FBXL14, FBXO6, FDFT1, FDPS, FGD2, FITM2, FMO5, FMR1, FOXC1, FOXN2, FPR3, FYTTD1, GALNT5, GBP1, GBP3, GBP4, GBP5, GIMAP2, GMPR, GNA14, GNB4, GPR180, GREM2, GRHPR, GRIP2, GTPBP1, GTPBP2, HAVCR2, HDAC9, HDX, HELZ2, HERC5, HERC6, HLA-G, HMGCS1, HPSE, HSD17B4, HSH2D, HSPA4L, HSPD1, HSPH1, IDO1, IFI16, IFI27, IFI35, IFI44, IFI44L, IFI6, IFIH1, IFIT1, IFIT2, IFIT3, IFIT5, IFITM1, IGFBPL1, IL1RN, IL36RN, IL4I1, IRF2, IRF5, IRF7, ISG15, ISG20, ITGB3, JADE2, JAK2, JCHAIN, JMJD1C, KIF1C, KLHDC7B, KMO, KRT7, LAG3, LAMA3, LAP3, LGALS9, LNPEP, LY6E, LYSMD2, MAB21L4, MAP3K4, MAP4K3, MASTL, MATN3, MCL1, MCUB, MDK, MFSD12, MGA, MGST1, MLKL, MNDA, MOV10, MRPS6, MSMO1, MVD, MX1, MX2, MXD4, MYCBP2, MYD88, N4BP1, NAA16, NADK, NAPA, NCEH1, NDUFA1, NDUFS7, NEURL3, NFE2L3, NIPBL, NLRC5, NMI, NRIP1, NSDHL, NT5C3A, NT5E, NTPCR, OAS1, OAS2, OAS3, OASL, PANK2, PARP10, PARP11, PARP12, PARP14, PARP9, PCF11, PCGF5, PCNX1, PCYOX1, PDP2, PDZK1IP1, PHF11, PI4K2B, PICK1, PLA1A, PLAGL2, PLLP, PLSCR1, PML, PNPT1, PPM1K, PPP2R2A, PRDM4, PRDX2, PSMB9, PSME2, PSPC1, PTAFR, PTGR1, PTPRN2, RAB25, RAB8A, RASAL2, RASGRP3, RBBP6, RBCK1, RBM43, REC8, RGL1, RICTOR, RIF1, RIGI, RIMKLA, RNF114, RNF138, RNF19B, RNF213, RSAD2, RTP4, RUBCN, S100A14, S100A4, S100A6, SAMD9, SAMD9L, SAMHD1, SC5D, SCLT1, SCNN1A, SCNN1B, SCO2, SDC1, SDS, SECTM1, SENP1, SFN, SHFL, SHISA5, SIGLEC1, SLAMF7, SLC12A7, SLC15A3, SLC19A1, SLC25A28, SLFN13, SMARCA5, SMCHD1, SMURF2, SNX6, SP100, SP110, SPATA13, SPATS2L, SPG11, SPINT1, SPTLC2, STAT1, STAT2, STRIP2, STRN3, TACSTD2, TAGAP, TAP1, TDRD7, TENT4B, TGFA, THEMIS2, TKT, TLE4, TLK2, TLR3, TLR7, TMEM125, TMEM140, TMEM229B, TMEM62, TMEM97, TMEM98, TNFSF13B, TNK2, TNKS2, TOPORS, TRANK1, TRIB1, TRIM14, TRIM21, TRIM22, TRIM25, TRIM26, TRIM38, TRIM5, TRIP12, TUBA4A, TYMP, UBA7, UBE2L6, UNC93B1, USP15, USP18, USP25, USP42, VEZF1, VSIG10L, WARS1, WASHC4, WFDC2, XAF1, XPO6, ZBP1, ZBTB33, ZC3H12C, ZC3HAV1, ZCCHC2, ZNF267, ZNF281, ZNF366, ZNF462, ZNF554, ZNF562, ZNFX1, ZZZ3

Column: ERJ-02725-2021.Table_S4.xlsx-SARS-CoV_DEGs-symbol
Genes (46): ACSL5, ADGRD1, ALDH3A2, ANXA3, APOLD1, ASB1, BMPR1A, CCDC6, CEACAM6, CLIC5, DSG2, ERBB3, ESRP1, EXPH5, FAM180A, FAXDC2, FOSL1, FOXC2, FYN, GALNT5, GREM2, GUCY1A1, HLA-G, HLX, HMOX1, ITGB3, KLK10, KLK7, KRT7, LAMA3, MAB21L4, MAL2, MMP10, MYH14, NEBL, PEAR1, PLS1, RASA2, RCAN1, SDC1, SH3D19, SLC15A2, TM7SF3, TMEM125, TRAF1, TRIM16

Column: ERJ-02725-2021.Table_S4.xlsx-SARS-CoV-2_DEGs-symbol
Genes (80): ACSL5, ALDH3A2, ANOS1, ANXA3, AP1M2, ATP13A4, B3GAT1, BMPR1A, CACNG4, CADM1, CARS1, CASZ1, CCDC6, CCR4, CD8A, CEACAM6, CHIC2, CLIC5, CNKSR1, COBLL1, COL12A1, COL4A4, DSG2, EPS8L2, ERBB3, ESRP1, ESRP2, EXPH5, F3, FAM180A, FGFR2, FOSL1, FRY, FYN, GALNT3, GALNT5, GRHL2, HM13, HMGCR, HMGCS1, HMOX1, IL2RB, ITGB3, KLK10, KRT7, LAMA3, LCK, LMO7, LRRC1, MAL2, MMP10, MTUS1, MYH14, MYO5C, NPR2, NPTX1, PATJ, PEAR1, PLS1, RASA3, RASAL3, RRM2B, SAMD12, SC5D, SCD5, SDC1, SHTN1, SLC15A2, SNX9, SORT1, SPRY2, STC1, STK10, TACSTD2, TBC1D10C, TGFB2, TLCD4, TLL1, TMEM125, TOM1L1

Column: ERJ-02725-2021.Table_S5.xlsx-pseudobulk_DEGs_autopsy-gene_name
Genes (545): ABCA3, ABCC3, ABCG1, ABI1, ACAP1, ACKR1, ACTR3, ADAMTS1, ADAMTS2, ADAMTS9, ADAP2, ADAR, ADGRF1, AFDN, AGFG1, AKAP12, ALPL, AMN, AMOTL1, AMPD3, AMPH, ANKDD1B, ANKRD1, ANKRD33B, ANKUB1, ANO6, ANXA3, ANXA5, APC, APOL1, AQP1, ARID2, ARIH1, ARK2C, ARL13B, ARL5B, ARMH4, ARRDC4, ASPM, ASXL1, ATF3, ATG2B, ATP13A3, ATP2C1, ATP6V1C1, AZIN1, BCAT1, BCO2, BDNF, BHLHE40, BMP1, BMPER, BMPR1A, BMPR1B, BTN3A2, C1R, C1RL, CACNB2, CALD1, CAMTA1, CAPN8, CAPN9, CCDC170, CCN1, CCN2, CCNB1, CCNC, CCNH, CCNL1, CD163, CD83, CDC14A, CDC20B, CDC25B, CDK11A, CDK17, CDKN2AIP, CENPF, CEP70, CFAP221, CHD1, CHI3L1, CHIC2, CHMP2B, CHORDC1, CLDN4, CLIC2, CLIP4, CMPK2, CMTM7, CNOT4, CNST, CNTN4, COL1A1, COLEC12, CORO1C, CPAMD8, CPEB2, CPED1, CREB3L1, CRY1, CRYAB, CXCR4, CYLD, CYP1B1, CYP24A1, CYREN, CYTH3, DAAM1, DAPK3, DDX3X, DDX60, DDX60L, DENND4A, DIPK2A, DMBT1, DMGDH, DNAH11, DNAH5, DNAJA1, DNAJB1, DNAJB6, DPP4, DST, DTNA, DUOX1, DUOXA1, DUSP1, DYRK1A, EDIL3, EDN1, EEF1A1, EEF1B2, EEF1D, EFNA5, EFR3A, EGR1, EIF2AK2, EIF3G, EIF4E, ELF2, ELF3, ELOVL7, ENTREP1, EPSTI1, ERC2, ERO1B, ERRFI1, ETNK1, F3, FABP4, FAM110B, FAM50A, FASN, FBXL3, FERMT2, FKBP5, FLVCR2, FMNL3, FNBP1, FOSB, FOSL1, FSTL4, FXR1, GADD45A, GADD45B, GALNT15, GASK1B, GBA3, GBE1, GBP1, GCNT4, GCOM1, GGT5, GLDN, GLIS2, GPAT3, GPBP1, GPM6A, GRM8, H1-0, H3-3A, H3-3B, HBEGF, HBP1, HELZ2, HERC6, HES1, HIVEP2, HMGB3, HNRNPH3, HNRNPLL, HOMER1, HPN, HPS5, HRH2, HS3ST5, HSH2D, HSP90AA1, HSP90AB1, HSPA1A, HSPB1, HSPB8, HSPD1, HSPE1-MOB4, HSPH1, ICAM1, ICAM4, ID2, ID3, IDO1, IER2, IER3, IFI27, IFI35, IFI44, IFI44L, IFI6, IFIH1, IFIT1, IFIT2, IFIT3, IFITM3, IFRD1, IGF1, IL11, IL13RA1, IL1R2, IRAK3, IRF7, ISG15, ITGB8, ITGBL1, JAM3, JUN, JUNB, KCND3, KCNG3, KCNN2, KCNQ3, KCTD9, KDM2B, KDM6A, KIF18B, KIF26B, KIF5B, KIT, KLF10, KLF11, KLF6, KLF9, KMT2E, KRT13, LAMA4, LAMC2, LCORL, LDLRAD3, LEMD3, LMNA, LMTK2, LONRF1, LOXHD1, LPAR1, LRRC1, LRRFIP2, LSAMP, MAB21L4, MAFA, MAFB, MAFF, MAGI1, MAGI2, MAN2B2, MAP3K2, MARCHF6, MB21D2, MDGA1, MEAF6, MEF2A, MEGF9, MFN2, MKI67, MLF1, MLPH, MMRN1, MNMIP1, MOV10, MRC1, MSRB3, MT-CYB, MT1G, MT2A, MTHFD1L, MUC1, MUC4, MX1, MX2, MYL12A, MYLIP, MYO1G, N4BP3, NAPSA, NCKAP1, NEURL2, NFKBIA, NFKBID, NID1, NLRC5, NNMT, NOCT, NPIPB15, NPTX1, NR1D2, NR2F2, NR4A1, NRG1, NRK, NUP153, NUS1, OAS1, OAS2, OAS3, OLFM1, OLFML2B, OLR1, OSGIN2, OTUD1, OTUD3, PALS1, PARD3, PARD6B, PARP10, PARP14, PARP9, PCGF5, PCOLCE2, PDE1A, PDE4D, PDLIM3, PDLIM5, PDLIM7, PEAK1, PELI1, PGC, PIAS1, PICALM, PID1, PIK3IP1, PIM1, PLA2G4C, PLA2G6, PLAAT2, PLAAT4, PLD5, PLEKHA1, PLEKHF2, PLEKHG6, PLEKHN1, PLEKHO1, PLTP, PML, PODXL, POSTN, PPARD, PPARG, PPFIBP1, PPP1R15A, PPP4R1, PPP6R3, PRAG1, PRKG1, PSAT1, PTBP2, PTGER3, PTGES3, PTGS2, PTPRG, PUM2, QKI, RAB11A, RAB14, RAB21, RAB32, RAB3IP, RAPGEF2, RASAL2, RASSF5, RASSF8, RB1CC1, RCN3, RDX, RELB, RFX2, RGS7BP, RHOBTB2, RIGI, RIPK2, RIPOR2, RNF213, RPL11, RPL13, RPL13A, RPL18A, RPL26, RPL27, RPL28, RPL29, RPL3, RPL35, RPL36, RPL4, RPL7, RPLP0, RPLP1, RPS12, RPS15, RPS16, RPS18, RPS5, RPS6, RPS6KA2, RPS6KA3, RPS8, RSAD2, RTKN2, RUNX1T1, RYBP, SAMD4A, SAMD9, SAMD9L, SAMHD1, SBDS, SCD5, SCGB1A1, SCT, SDCBP, SDR16C5, SEMA3E, SERPINB9, SESTD1, SFTPB, SGPP2, SH3GL3, SH3PXD2B, SH3RF1, SHFL, SIDT1, SKIL, SLAIN2, SLC15A3, SLC22A15, SLC22A31, SLC27A6, SLC30A4, SLC34A2, SLC49A4, SLCO1A2, SMAD9, SMARCC2, SNAP23, SNCA, SOCS3, SP110, SPAG9, SPARC, SPECC1, SPNS2, SPOPL, SPRED1, SPRY1, SSBP2, SSBP3, SSR4, ST6GALNAC1, ST6GALNAC5, STAB1, STAC, STAM, STARD7, STAT2, STEAP3, STXBP6, SWAP70, TBC1D15, TBC1D4, TCF12, TCIRG1, TDRP, TENT5A, TFCP2L1, TFPI2, TFRC, THBS1, TIMP1, TJP1, TMEM163, TMPRSS4, TMSB10, TOP1, TOP2A, TP53BP2, TP53I3, TPRG1, TPST1, TPX2, TRIB1, TRIM14, TRIM56, TSC22D2, TSPAN12, TSPAN13, TSPAN5, TTC33, TUFT1, TYMP, UBA52, UBB, UBC, UBL3, UCK2, UGCG, UNC93B1, USP12, USP18, USP3, VAPA, VCAN, VGLL3, VILL, VSTM2L, WARS1, WDR81, WIPI1, WWC2, XAF1, XKRX, XPO4, YTHDC1, YTHDF3, ZBTB10, ZBTB7C, ZDHHC20, ZFAND2A, ZFP36, ZFP36L2
